Gene lists read by software from the paper's tables and supplementary files (Rummagene). Names were converted to human gene symbols, whatever the organism studied; row order is not kept.

Genes (2169): DCAF1, TMEM278, ST14, OR8K5, GABRR2, TSPAN16, DCLRE1B, CENPE, ACOT13, ARL13A, CT55, ELMOD2, FCRL6, NXNL1, UPF3B, RELB, OR7C1, SNRNP200, ACADVL, JOSD2, DPY19L2, TDRD6, ARIH2, NDUFV1, RPL29, TMEM33, ADAT3, PLCH1, HTR3E, PHF20L1, SPEM1, MCM7, EFR3A, MYT1, POU2F3, MUL1, NHERF4, OR4S1, TCEAL2, GSTK1, PRSS22, USP17L28, HGFAC, TMEM141, CRYBA2, SLAMF1, TLR9, IL22RA1, SIGLEC8, GHRL, MS4A5, ZNF578, S100Z, C5AR1, EPM2AIP1, HES5, CATSPER2, CTRB2, CRYBG3, CPM, SCNN1B, DZIP1, EIF2B5, CDC73, BACH2, ANGPT4, ZDHHC15, PGAM4, EPHB6, ADH7, STYK1, ZMYND15, ZNF233, RAP2A, HBG1, OR1G1, RPS5, GTF2H3, AADACL2, GTPBP8, TNFRSF4, CEP70, USP17L25, PPP1R42, NT5C1B, MAP4K2, GABRA3, C10orf62, PKIB, ZNF530, TRIM64, IQCF6, RNF111, SPATA22, TAGAP, DACT2, COL6A6, GUCY2F, OR6V1, PTPRH, PAX4, SPO11, TNFRSF13C, ARHGAP9, HCLS1, PRND, LCN6, TSPAN8, MAK16, ACSL5, KCNAB2, CELA2A, ZNF480, TTC38, DNAH1, RASA3, GABRQ, CLEC4F, H2BC3, RGS22, ZUP1, OR6X1, DDIT4L, CD200, MED8, OSTC, B2M, TMEM208, P2RX6, MT1B, GCNT7, ART4, MKS1, NOTO, OR10Q1, LRTM1, DSPP, IFNL1, OR2T27, TRAM1L1, BRAP, CATSPERZ, ULBP3, RADX, UCN, GRHL3, XRCC1, SEC14L6, CIROP, VAMP5, SHBG, CREBZF, STAC3, SYTL4, PATE2, CYP11B1, C8A, TFB1M, CCDC39, TPRX1, CGB5, AK6, WDR24, RINL, AVPR1A, CNPY3, BTN3A3, SMS, CIB3, RAB5IF, FCGR2B, SIGLEC5, SLC38A11, SLC18A3, NIPAL2, OR4D2, ZC3H11D, PRR12, WDR1, MTCL3, ZNF683, SNX3, ZC2HC1B, CEACAM16, TBX22, HLTF, HMBS, OR10G9, PNCK, PWWP3B, NLRP12, TMEM128, CTSC, OTOL1, ACMSD, SRPRB, ERN2, CD37, SCNM1, SPANXA2, PLEKHM1, LRRC26, KRT28, DPF1, NDUFA13, GAS2L3, CFAP65, KLK4, TNNT1, ICOSLG, H2AZ1, ANAPC5, PLEKHM2, TAS2R3, ERC2, KNCN, MAGEE1, BSN, USP29, IFT20, SCAMP2, SCHIP1, CEP295NL, CHMP4A, RPL3L, PRSS2, SERPINA4, MRGPRD, FAM199X, DTD2, GDF1, GSTCD, CLEC10A, IFNLR1, BRD8, LOC102723996, ZNF764, CAMKV, ARF4, TAF1D, CALHM3, RHBDF1, GPR15LG, FBXO46, ZBTB49, GDPGP1, LHX1, TPH1, ECHDC1, NES, COL17A1, TRIM68, TINF2, CST11, DPEP3, SLC16A3, INTS12, GAL3ST4, LIPE, CMTR2, KRT79, ZNF581, IDO1, APEH, FGF22, ZNF813, SHPRH, NANOS2, DEDD2, FBXO17, OR52I1, FRMPD3, SECTM1, QRSL1, SLC52A1, ZFP3, OR6K6, TXLNB, ZDHHC8, FNDC11, TAF9, S100A9, ZNF597, TAF12, POLR1G, ZFHX2, ZNF765, MRE11, SMAP1, EDDM3A, PLEKHG7, S100A8, ZNF8, DRC11L, OR2A4, ANKRD6, SMPD1, SAP25, GBA1, GSDMC, CYP3A7, CA6, RMND1, SPRR3, NLRP2B, RBP5, SLC25A36, ATXN7, RTP2, PLSCR2, TRAF3IP2, PEAR1, OR52K1, FUOM, PPP1R13L, MTRF1L, IGSF21, TAS2R4, DHX33, PCK1, SUPT6H, LYSET, NEK4, ZPR1, GPR26, TREML2, CHM, URM1, IGSF9, STPG1, MMP27, KRT36, VGLL2, VSX1, IGSF5, FFAR1, BEX2, CGB3, INHBE, LCN9, ZNF83, TMEM61, MISO1, CC2D2A, ARX, PLCD1, ZFAND2B, KCNQ3, ZFPL1, OCLN, LYPD6, GRM5, TMEM86B, GATD3, RTL4, HEATR9, PANO1, DIPK2B, SLC51B, SERPINB3, WTAP, DYNLT4, CFAP58, LINGO4, CTRC, MRPL10, KRT5, RNF208, SIGLEC7, TCHP, ABHD14A-ACY1, EXOSC1, ZNF574, LIN28A, GLB1L3, OR8J3, TBC1D3G, PLAAT5, CFAP91, PLA2G1B, ATR, NECTIN4, KCNN4, CHMP2A, JUP, ACP5, PALB2, LYSMD1, CORIN, SLC16A7, TEKT1, CACNG7, STARD5, COL4A5, FAM162B, MYL2, GSTM2, PFKFB4, SPRYD4, CCDC134, SMIM28, TRIP10, SLC22A7, LHPP, MAP3K4, OR1Q1, ZNF671, ALDH3B1, WASHC4, USP5, PAPSS1, ZGLP1, ZC3H12B, PPIG, AGRP, UMOD, GLT8D2, OR51B4, CGA, WDTC1, TENT5B, KRABD4, ADAP2, ZNF611, TRIM23, GNB3, S100A6, SYNC, CES1, TIGD4, SPIC, OR2A14, NAP1L3, AAR2, FCER1G, LIF, OR2M7, ZNF229, OR1N2, TNFAIP3, PLSCR1, SURF6, CARD9, ATP5MF, FMR1NB, GIMD1, FOXA3, CXCL8, SULT4A1, HEMK1, MAGEA12, USH1C, ZSCAN5A, TNIP3, TGM4, TAF11L11, TAGLN3, MAML2, DRD5, RNF41, FDPS, LAMP2, SMIM8, LY6H, MAGEA8, KLKB1, CDC40, USP9X, IGFL4, TSPOAP1, KDM4E, SLC22A2, EPHB2, MED1, LARS2, TNFRSF17, OR6F1, DPM2, OR51M1, SF3B2, ZNF841, PPM1J, KCNH4, LCN12, CNTROB, OR1E1, OGG1, SNX4, SLC43A3, MS4A3, ZNF180, CEL, IRAK1BP1, UTF1, SURF2, PNPLA7, IGSF23, NRIP2, MSS51, NEK11, SLC27A5, GALNT6, HEPH, ZNF662, SACM1L, LZTFL1, TNFSF10, RAB25, ZNF575, H2AB2, SCN3A, CSTA, FXR1, MESP2, PRDX1, NKX2-1, IL2RB, OR9Q2, UBXN11, NR1I2, GNG8, RBM5, PARP9, ORC3, GTF2E1, NLRP14, PCDHGB2, KLK10, PDYN, KIAA0408, APOBEC2, NCF4, EXOC3L2, SCN9A, PGM2, TMEM74, NSDHL, LRRC46, TFF2, H3C3, TPPP3, RHPN1, CAMTA2, TRADD, TNFAIP6, BBS12, SH2D3C, TAGLN, VPS11, DOK7, MRPS12, MS4A15, C12orf43, PRAP1, HP, CYB5A, ZNF135, NAPA, OSGEP, FEZF2, CHI3L1, PGA4, VSIG1, REP15, RENBP, BCL3, HOXD9, NPPA, TRAPPC1, ATP6V1B2, ARFGEF3, TMEM272, CLRN3, CDX1, CDK3, F7, TTLL2, OR4K13, VPS33A, CDC26, S100A12, WASF1, CCDC14, TTC14, AKAP3, DYRK4, GPX7, FIMP1, ORC1, KIRREL2, PGLYRP4, CCN6, APOO, DNTTIP2, ALX1, ASCL3, MED24, NDUFB8, TFIP11, PCDHGC4, GZMH, SLC39A1, SEPSECS, TMBIM4, SPRY3, SRP19, PSMD14, SHISAL2B, PRAMEF11, IRAK1, RFX4, PTGDR2, CGAS, EVPL, NCAPH2, CYB5D1, H2BW2, DCBLD1, RXFP4, NRK, ZNF711, LGI4, SLC9A9, SMPD2, GPR32, LIG4, GAL3ST1, JADE3, GRHL2, MEP1A, AIRE, CD4, PSMA4, TSSK4, FAM209A, LRRN4CL, ZNF320, S100A3, DIPK1C, UQCC2, PDILT, HNRNPCL1, PLA2G2D, DNTT, PCARE, DNAJC8, PGAP2, CORO1B, PEX5L, DCTN5, FBXO15, TAC3, CD48, TRMT61B, SPIN2A, XRN1, SLU7, CYP27B1, MYF6, MEI4, SMCO3, TAFA1, FAM156B, TRIM72, MMP1, HIF3A, ASB14, NPR2, VAMP8, ADGRG4, RHOH, KCNK4, CISH, ACVR1C, MS4A1, NUP88, TUBAL3, TRIM49D2, OR2M4, BCOR, PAN2, NHS, SNRNP25, TRDN, PSCA, GABRR1, OR56A1, MKI67, MRPL3, DERL2, SLC6A20, ACKR2, TAF15, OR10K2, DNASE1L2, H2BC15, B3GAT2, HSF4, XKR8, PCDH11X, BRWD3, MS4A18, LIPN, RBM8A, CLSTN2, RTN4IP1, MYH15, CCDC12, MPP1, TRMT10C, MBNL2, OR13C5, SLC17A4, OR5W2, EFHC1, GK, NEDD1, DEFB110, C19orf38, GRXCR1, TRIM49D1, DPM3, QDPR, WFS1, AIMP1, MUC13, IGSF22, LIPH, FANCG, ZAR1, RNF207, SELENBP1, HDX, AGPAT4, H2BC12L, SEC22C, ACP3, TMEM205, TSLIG3B, GH2, CX3CL1, DUSP5, IMP3, FUCA1, BET1L, DEPP1, LRIT1, PLK5, TMEM115, CFAP100, BLVRB, PCGF6, MPZL3, ABCA9, PIF1, KRTAP4-4, ROBO2, HEPACAM, DNAH12, TAFA4, ZNF226, SRRD, KATNA1, CPNE4, SAG, ZDHHC9, RHOXF1, TMIE, KLHDC7A, GRAMD1C, TECPR1, LTC4S, FDXR, LPAR4, TAS2R7, EIF2B1, FILIP1, MYPOP, ISY1, KICS2, VILL, ATP5IF1, ZNF84, TCEAL4, DCST1, CREB3L3, TNNI3, REPS2, KLK9, CDCA3, AIFM3, P2RX5, GOLGB1, BKGD, MS4A7, AVPR2, PEX3, GABRB1, TPPP2, BEX1, CDHR1, RTP3, CASP8AP2, CHST13, ARHGEF1, SLC4A2, TSPAN1, HAUS5, PADI1, USP17L20, CALB2, C11orf21, ZNF251, TM4SF1, GJA10, AS3MT, RSPH3, GNAT2, CCDC120, CIART, ZG16B, OR8B2, DNMT3L, LRIT2, PAFAH2, DAAM2, NMNAT3, BSND, IFIH1, SPANXB1, PAX7, LGSN, DACH2, SCAMP5, OR1L8, GPR6, ANO4, NONO, ITGB7, CYP2E1, NTN5, CTNNBIP1, TRHR, AMPD1, AADAC, CASR, SYTL3, HSFX3, CKMT1A, LLGL1, HOXB8, CEACAM1, ZSWIM1, TLCD3B, KANTR, CA3, CASP14, CD164L2, CYP2S1, HASPIN, SPATA3, CNPY4, NPC1L1, SHE, KDM6A, PITPNM3, PROK2, IL36A, AFP, FAM111B, DDB2, CGB8, C1orf54, UCN2, MCM2, CD86, CP, LY6E, DENND1C, PRIM1, INS-IGF2, GCHFR, OR2B2, KHDRBS2, GZMK, DLG4, LYAR, RAET1L, PECR, CNGA1, THBD, PTPRCAP, IGBP1, CHST2, SURF1, NLRX1, PBDC1, TMEM154, RXFP3, PRAMEF25, DENND2D, LUZP1, LIN28B, MDP1, C2orf92, RASL12, L3MBTL1, ZNF835, CDH16, NMS, OCIAD2, GAGE12E, ZNF234, SMIM33, HBD, OR2G6, SEC23B, MCCC1, BICDL2, ORC4, SCAP, POLA1, OR2T33, DUOXA1, THOC5, ADCK5, PNLIPRP3, DLG3, OLR1, CARD16, EPHA8, MORC4, PIK3R5, CLCNKB, SPINK14, TNFSF12-TNFSF13, HVCN1, ZNF518B, NOL12, ZNF688, SPACA7, TOGARAM1, CCDC63, TMEM265, PLG, TRMT61A, STIL, DCAF12, H3-4, FKBP1A, MRPS21, TAFA2, PODNL1, ZNF497, BECN1, RAD51AP1, DNAJC19, COL19A1, RNF113A, MDK, CTNNBL1, POLR2A, CORT, CUL4B, PRSS1, SH3KBP1, OR2M3, PRDM1, PHF1, MAGEC2, P2RY6, WDR83OS, NMRAL1, MME, OR6N2, IQSEC2, MYLK, UGGT2, CHD8, TPH2, DKK2, CLDN19, OR51B6, KRT25, KRTAP13-2, KMO, SLC39A2, PLA2G15, LYNX1-SLURP2, SLC4A10, LXN, ATP6V0D2, CDKN2D, ATP1A2, KCNE1, FLNC, TXLNG, LTK, ZNF526, ZNF814, TDP2, FBXO27, SEMG1, TAS1R2, SP6, HESX1, TFE3, NKAIN2, FCRL1, EFNB3, ZNF613, ECH1, BEX4, LHFPL1, ANKRD66, CCK, PCDHGB5, ITFG2, SAA2-SAA4, MSMP, CYP11B2, TMEM140, IRGQ, SHQ1, TMEM158, ENTREP2, ABHD14A, PASD1, SELENON, LMOD1, SLC27A4, C11orf52, TOR2A, CD33, TBC1D19, ESYT3, TREM2, SYTL1, ADPRHL1, FAM107A, TDG, CCL1, NEU4, SNPH, EBF3, DGAT1, LCE2B, TRMT44, ZNF197, RIDA, PCDHGB3, MCM8, UGT1A6, RIMS4, DMKN, ACE, NUBPL, DYNLT5, GSTT2B, KLHDC8A, KRT19, CNP, MMP3, MB, S100A7A, ECT2L, FABP4, RNASET2, FCGRT, SH2D3A, IFI27L1, RNF39, IGHMBP2, CEACAM20, BCAS2, OTOGL, GPR33, C10orf120, IL36RN, OR3A1, HOGA1, TBXT, CELA3B, KMT5C, GABRA2, GPR62, ARLN, RNASE8, AMOTL2, OR56B1, ZBTB33, ZNF576, CYP8B1, ADH1C, SAMD3, SMC4, SDF2, GSTO2, OTUD6A, PNPLA5, WNT10B, MS4A2, TCN2, CACNA2D2, KIF12, ATG4A, FRMD7, TGDS, CHCHD1, EIF3I, FLVCR2, ETV2, SULT1C2, ZNF888, ZNF616, OR56B4, CUZD1, DTX3L, SLC25A35, GSTA2, APOF, SEC14L3, CRX, PAQR7, CLDN8, PTPRQ, PRKCG, PTAFR, ZCCHC13, C4BPB, NPIPB6, PARP4, CNDP1, COX6C, TM4SF18, CMA1, YTHDC1, FYN, IFIT3, RAE1, PCDHGA8, SLC16A11, PLAUR, STOML2, TRIM45, KCNE5, LYPD3, EIF3K, HSPB6, PLA2G2F, ALKBH2, CPNE6, CKMT1B, NDUFA12, NKPD1, ZNF845, ARHGAP11A, SNCG, OR9I1, P2RX1, C17orf78, ZNF331, CHCHD5, HIGD1B, SCRN2, FUT1, SLC22A25, SH3TC1, OR6T1, FKBP11, INA, FGA, TNFRSF14, ZNF550, CD53, KLHL33, OR8B3, ALPL, XAF1, GPRASP3, KCNK7, ZACN, SYTL2, AWAT1, CCDC197, OTUD3, FIZ1, NPW, SCAMP4, MRPL54, RASSF7, BPIFC, ABHD14B, DNAH10, C3orf62, HSFX2, UPB1, IFT172, PLK1, BRS3, BLNK, SERPINA7, MYBPC2, APBB3, NUDT16, NDUFA7, ICAM4, ZNF713, PEX11B, TNFAIP1, SPACA1, PEX11A, TRIM59, DNAJC3, KDF1, TRIM22, STX12, CD80, KRT71, LRRC3C, CREB3L4, ANKRA2, LMOD3, FAM209B, RPAIN, MEN1, IGFL3, NRN1L, DCTN3, RRM2B, PRSS27, KCNH6, TRIM63, U2SURP, ABHD18, ZSCAN18, ALKBH6, KRTAP5-9, NMI, KBTBD12, WDR81, RFX6, CD74, SPRR4, GPR78, ZNF224, C5orf46, OR52K2, XIAP, SEC22A, ZSCAN5C, TMEM89, H2BW1, CYSLTR1, AP4B1, TRIM27, HTR1E, RAPSN, PTPRR, FBXO44, PMF1, KRTAP9-2, GALR3, OR13G1, LAMP3, MRPS17, PRPF4, ACTL8, SIGLEC11, SH3BGRL, ZNF705B, SPMIP8, PDZD4, ZKSCAN5, ZNF473, MOAP1, MT1G, MEGF8, CFAP141, PRRG3, EFCAB12, TFDP2, B3GNT5, SLC41A3, PECAM1, EYA3, NLRP9, CLNK, ICAM5, NCEH1, IFNL3, RANBP10, IRAG1, CCDC106, OAS1, WFDC13, SLC34A1, CLDN10, SERPINE1, DNAAF6, TTC9B, MYMX, HCFC1R1, CATSPERB, SIRPD, OR11H4, FRMD4B, TENT5D, GPR174, BCLAF3, ZFYVE19, MKNK1, APOC1, ARMCX4, LYVE1, TMEM200A, NGDN, ACSM3, DEFB113, SLC11A1, RIPK3, IFI6, TMEM222, PSMB10, NME4, MAN1C1, TXNDC17, ASGR2, GPRASP1, COX7B2, KPTN, ART1, DHODH, SLC16A13, DNAAF11, GRM1, OR5I1, APOBEC3A, AZGP1, LRRC10, ABO, TRPV6, UBXN1, DPRX, RPL36, ZNF134, DDX24, DUSP15, NHLH1, USP4, LDB2, UNC119B, GARIN5A, LDOC1, OR4A16, MRM1, ADGRF5, IRS4, RAP1GAP, NR0B1, RAP1B, SLC22A16, SFRP5, ADGB, LRRC15, P2RY4, ZNF513, CLDN1, ZC4H2, ARMCX6, FGF21, MSN, POPDC3, SMIM34, LPAR2, OMG, IQCF1, NAGS, BAAT, NLRP4, DCPH1, LMNTD2, BCKDHB, ZMYM3, RPRM, HPS4, FHL1, NKAIN4, CRYGC, MRM3, DHX58, HTRA4, DAOA, RAB38, LIME1, KCTD8, COMMD2, XAB2, PRSS50, PAK5, ST3GAL6, ATG2A, PFAS, FBXL8, GLTP, LIPK, SSX2, CACNG8, OLIG3, FMR1, NCALD, PES1, DEFB4A, PIMREG, MRPL41, DPP4, DNAJC5G, OR4L1, ZNF292, ACP4, RBBP9, DRC9, YIPF1, RPP30, PLA2G4B, ZBTB4, STX7, ZNF544, PLA2G2E, ABCF3, GOLGA8N, BCL2L15, COL12A1, PRR27, SIRPB1, ACP7, RNASE6, CTHRC1, ARHGAP4, CST5, FXYD1, NECAP1, OR8D1, SCO1, MFN1, SZT2, CYP7A1, ZNF75D, NXF3, TAF9B, LCN8, TIFA, GPR50, OR2A25, APOC4, C3orf18, OR9G1, RAB7B, RNASE1, RAB39B, SERPINA5, INO80B, MAGOHB, NALCN, LDLRAP1, OR52J3, TSGA13, KIF19, DENR, ZNF268, PRDX3, UQCRB, MC1R, PIDD1, RASAL1, CWC15, ZNF324B, GNAI3, CXCL16, COX8A, CEACAM6, ZNF446, RCCD1, OR6Q1, MAGEA9B, C15orf62, MTFP1, ZNF439, CCDC60, FNDC1, PPP1R14A, GRWD1, ZNF350, HMGB3, DDT, CAPN11, DNASE1L3, UBXN10, VWA5B1, AIG1, DPYS, ODAPH, CLEC3B, RSAD2, HSH2D, OR2C1, OR4K17, SCN11A, CBY1, ATP2A3, ZNF749, ACOX2, CYB5R4, EDA2R, CTSE, TMCO6, MEAK7, TRAIP, C1QTNF3, RRAGB, SSBP1, NUGGC, AIPL1, FOXH1, LRRC23, GPATCH3, CCL19, OR10K1, WNT4, PRTN3, RAMP2, LRIG3, RAB33A, FRA10AC1, DUOXA2, RBM23, TIMM21, HHLA1, DDX27, PDSS2, MCM9, EPX, PPIP5K1, THTPA, NLRP11, OR4C11, QRFP, OOEP, MS4A4A, RAD17, GSTM1, TCHHL1, CEACAM7, SPTBN4, P2RY2, ZNF329, VEPH1, TNNT3, SMLR1, FAAH2, PLTP, CIP2A, TRO, GML, C1QA, HKDC1, UPK1B, TMEM233, RAB36, SPNS3, METTL25, CARS2, GPRASP2, SMIM26, SERPINF2, RUVBL2, FAM131A, WFDC10B, ATF5, TUBGCP2, FOXRED1, GJC3, CA11, SOX2, ADAM2, SUCLG2, TCAP, UBR7, MRPL16, VIP, MBD5, ADORA1, PRAME, CEACAM4, NDUFA5, INMT, IQCF2, AQP9, LEFTY1, ADCY5, GSDMA, SCN7A, COMMD8, OR2G3, AGTR1, WNK4, GFRA1, NUPR1, CAPN12, AKR1B15, ARHGEF7, CRB3, PRG3, SERPINB11, ZNF614, PABPC1L2B, METTL1, REN, RIC8A, PNMA3, KIAA0753, PCDHGB6, ARHGAP23, CDC16, RIC8B, OR1A2, PAGR1, OR11G2, PRAMEF18, OR4D1, USP44, COA3, RASSF4, SERPINA10, HMX2, RMP64, SYT12, BEX5, CD164, SNX12, NABP2, YIPF6, SLC16A2, CRIPTO, HPX, ELMO3, TCTN2, MEI1, ARMCX5, FNDC10, CASP7, C19orf53, PNPLA4, PPP1R12C, MSGN1, SPINK9, ALS2CL, PLA2G6, CYP2A7, ZNF22, KRTAP10-2, OR4K5, COX6B1, IP6K1, CCDC174, OR11H6, NPIPB2, CCDC61, COXFA4L2, ZNF35, ALKBH4, ADH5, SHISA8, GPR162, CEACAM3, ZNF525, GCOM1, MCF2, FOXI2, ALX3, NMBR, CCDC59, PDHA2, KDM1A, PRAMEF10, BTN2A2, CLDND2, CENPB, ADAT2, OR51L1, DUSP8, LGR5, ZCCHC4, ARHGEF10L, PKDREJ, CLPP, XPNPEP2, COL9A1, PTGDS, TLR1, MMP21, ZNF844, IL33R, NODAL, IRF3, THRSP, SLC35D3, ZKSCAN3, SMIM14, NAT14, CAPS, NMD3, NKAPL, BCL2L12, CATSPER1, HS3ST1, SS18L2, GK5, GAD1, SLC25A22, MAGEA9, NPB, WDR83, WSCD1, ZNF615, ERAL1, SNAPIN, PAH, PHYHD1, ARHGAP39, NPBWR2, THAP7, HMX3, NOVA2, NDST4, STRC, CEBPE, BTBD17, TRAPPC5, ZNF582, SMTNL1, SHISA7, MID1IP1, ZNF432, HTR3D, CGB7, EGLN2, RHBDL2, REM2, HNRNPH2, NR0B2, TOP1MT, INAFM1, MAJIN, SUGT1, DAPL1, TF, LGALS12, SIGLEC1, KRTAP24-1, SPIN2B, FASTKD2, KLHL12, APOE, MRPL52, SCAND3, APOOL, SHD, ERVW-1, BABAM1, RSPH4A, USP48, TIMM22, KLHL15, OR51A2, FBXO9, OR1E2, KRTAP4-5, POU2F2, ODAD4, LYPLA2, SIPA1, PGK1, ATP6AP2, IFITM5, PRAMEF4, ROGDI, PGK2, LDHC, MOGAT3, DDX43, MSANTD3-TMEFF1, ADCY8, RORC, USP51, ALDH4A1, GPRC5D, IL12A, SLC22A1, LAD1, TMPRSS6, TEKT5, TTLL8, TECTB, CSH1, DACT3, LOC127814297, RANGRF, OR2AG2, PPFIA2, CCNB2, CARD14, SEC24D, EIF6, CFAP54, COL6A5, ZNF551, CCDC88B, PRKAG3, TACR3, RARS2, ADAD1, FHL5, PHF23, PSMC6, ARL6, SPINK5, ACAD10, GDF3, CYBA, RGS14, TMSB15C, TIGD3, BGLAP, LAG3, CFAP206, SLAMF7, SEL1L3, VSIG2, ZNF511-PRAP1, PPA2, SGK2, OR52E2, GAGE12G, OSBPL11, SERPINB10, BNIPL, CELSR3, VPS29, AMOT, FAM111A, KDM4F, KRT16, HERC2, IL36B, TSC22D3, SMIM20, RNF212B, SPNS2, PDGFRB, PRKD2, ZNF175, AKR7A3, TM4SF5, ZKSCAN4, ARMC7, CNFN, DOC2A, OR13J1, PIWIL4, OR4D11, EMC10, ASTL, NDUFAB1, ITGAL, RNASE3, CCN4, ARHGEF10, ZNF416, CSHL1, SERINC4, NAT9, ADAMTS4, HLA-F, CDA, VBP1, POLR2G, CYP2B6, G6PD, APOC3, OSM, LYPD5, TNFRSF6B, KLC4, C8orf33, ASCL4, SETSIP, PRAMEF5, RNASE2, BTN2A1, LRWD1, NFXL1, ARL13B, RAET1G, ARL11, COL7A1, GARIN5B, METTL24, LITAFD, HMGN5, KRTAP11-1, BRI3BP, NHP2, ARL1, LY6D, IQGAP3, ZKSCAN7, TEX30, SLC34A2, IL18RAP, PSMC5, ERCC6L, ANXA9, PPP4R4, CCDC172, SHMT2, SLC10A7, HCAR1, SIGLEC6, MBP, P2RY10, MPV17, MGP, GAL3ST3, MFSD1, SARS2, EEF1AKMT3, ZNF428, RPS6KB2, SIGLECL1, IGF2R, ETFB, C16orf89, SNTN, DNAJC17, ROPN1B, NUTM1, IL10, EMC2, PTPRB, CYFIP1, OR2M2, CXCL6, IL4I1, PEX12, FOXS1, TNFSF12, CNTFR, SMG6, STAM2, ARHGAP30, SIGLEC12, IQCF5, PAK3, C2CD4D, LCE3C, GXYLT2, POF1B, MYBBP1A, STRIT1, PBOV1, APLN, PLIN5, CHP2, GANC, C19orf47, ZNF79, ZNF605, KRT6A, ALOX12, SOX3, GSG1L2, CLIC2, ASIC3, MAP1LC3B2, CSDC2, PHLDB3, TSGA10IP, CCL13, GIP, ZNF26, ACSS3, CPLX4, CEACAM8, PARD6A, NFE2, ZIK1, IFNG, TLCD1, ARL14, DDO, CKM, NAPSA, PPP1R12A, HNF1A, COL4A6, MYO1H, KRT26, CAMK1, PADI4, CRYGB, HTR3C, OR4D10, RFPL1, RSPO4, CNTD1, KRT75, RNF224, FCRLA, C8orf74, CYB561A3, LHB, MAGEA10, PSG9, APEX1, GRIK5, GPR150, PROM1, OR5AP2, MZB1, VMA21, TRMT2B, PELP1, OR1S2, HS3ST6, ARMCX2, OR6C1, TLR10, DRD3, ZNF227, HSPBP1, LENEP, TRNP1, CASKIN1, PTPRE, PGLYRP1, MILR1, SOX15, TTK, MORN2, SYNPO2, FSCN3, GPD1, APH1A, HEPN1, MRGPRF, UTP15, TIMM8A, KLF8, RRAGD, FKBP1C, ASGR1, TFG, PSMB5, FAM50A, KCNJ9, GPC3, ODAM, PRAMEF2, CRYBG2, C20orf141, ARHGEF15, RAD9B, TTLL9, FAM135B, GPR183, FOXN1, LYG1, SERINC2, C1QTNF5, NOSTRIN, TMEM176B, TMF1, ANO9, FABP7, NUP62, CLEC5A, ZSCAN10, ASPA, TRIM77, SEC24A, TAF7L, CYSRT1, LYRM7, RTL8A, ME3, SLC17A1, CHCHD6, NR1H4, CFC1B, MRGPRX1, NEFH, KLK8, PTPN6, GALNT13, PCDHB10, ZNF284, CHIC1, MMP8, MNDA, SLC35G6, KRT82, ENTPD3, CD68, IGIP, PDXDC1, PERP, PRAMEF17, EMCN, GKN1, PTX3, DPH2, DCST2, ADPRM, WNT3, DYRK1B, CHST10, GZMB, CD79B, ACTA1, AKAP14, GPBAR1, PRSS35, PHF6, KRTAP6-2, KLK2, GGNBP2, HCRT, PFKFB1, SLC23A1, RNF17, FBXO39, ADH4, GPR108, POLD1, INS, ZFP36, CHRDL1, MZF1, YBX2, CST6, STARD8, CCR6, TMSB15A, C1QTNF9B, ENY2, SLC2A9, TP53AIP1, IHO1, MS4A6E, PMF1-BGLAP, GPIHBP1, AZU1, PLK4, BOD1L1, MYOZ1, MUC4, TRIM31, MYD88
Column: ao5c02459_si_002.xlsx-Table_S3-Table_S3_Screening_of_genes_that_are_commonly_upregulated_in_cells_on_stiff_substrate_and_down-regulated_by_KD_of_UBE2A_B

Genes (281): TNNC1, GLMP, TRIAP1, PRSS56, NMNAT1, FEN1, TAX1BP3, ARHGDIB, CYLC1, GPR15, SMIM9, GRPR, DTX3, GNL3, OR2T35, OPRPN, MTRES1, SERPINB4, BAALC, KHNYN, OR5A1, TCEAL1, SLC25A38, CYP4Z1, PTPRK, HEXA, PARP2, PAGE3, APOL2, AQP5, CEP83, PCP2, SACK1E, GJA9, UNC93A, LTV1, CCDC87, GRK7, NR2C2AP, IL22RA2, KERA, CHCHD10, CHRNA9, OR4D6, SAP30BP, OR8D4, SCAMP3, AMIGO3, PWP1, RFPL4AL1, CGB1, KRTAP19-3, SAMD4B, KRABD1, COX7B, ZNF891, VTI1A, UGT2B15, AHSG, ASCL5, RAB33B, MIP, POLR2K, HTR3B, TTLL1, SLC2A4, TAF6L, OR2A12, LZIC, SHTN1, NUMA1, MRPL49, UGT2B10, SUV39H1, TMEM219, CLDN9, MFAP1, FBXO43, CRACR2B, RSRC2, EPYC, MTFR2, EMC9, GFM1, OR5F1, RIPPLY2, SERTAD3, KPNA6, CASP9, CRISP2, GPR83, BCKDHA, RNF167, CRADD, PARL, ABTB3, GBP7, OR5H2, ARL6IP5, TSPYL4, PAGE2, SLC25A14, S100G, DBF4B, OR52M1, PPP1R27, KRT35, PARP3, TSFM, WNK3, RAB21, OR8A1, ZNF549, PER1, OR5H14, SERPINB7, GPR61, TOE1, HAL, RNF114, MPZL2, MED19, OR52I2, COQ3, SPAG7, DDX56, ATP6V1A, LRRC27, LUZP4, RPL4, HSPA12B, ITK, MYL6B, OTUD7A, GATA1, IL10RB, GON7, GNG14, CSAG3, KHDC3L, AFMID, DHDDS, VPS25, SLC17A7, ZNF621, PLIN1, ATP6V1C1, SDHB, PMCH, SYNE4, CFAP45, VSIG8, ARHGAP36, SCIMP, PNRC2, TRIM38, ZNRD2, ZNF805, CGB2, MBD6, ZNF501, CCDC170, OR52E5, NDUFAF4, GUCA1B, GATC, CADM4, CISD2, GPATCH4, IFI35, P4HTM, PARP15, CEP295, ZNF667, SLC25A31, PDE6G, TMEM220, MAGEH1, NGRN, BBS5, FUNDC2, HES3, TMEM210, H1-8, LTB4R2, PPIL4, YEATS4, GSDMB, TUBG1, CEP20, LRFN4, HSPA4L, LTA4H, TSGA10, ZNF837, SERPINB13, HSPA12A, TYROBP, PGC, LYZ, H1-6, H2BC1, ALDH16A1, RABEP1, SMARCB1, BFAR, SERPINB2, TRMT112, TMED6, TBCK, TRIM34, CAPNS2, RETREG3, LIPT1, NAA50, WDR5B, ALG1L2, ARMC8, F8, SIGLEC14, ZNF71, KRTAP10-11, HDAC10, DNAJC16, SLC25A11, RBP3, DAG1, KLHDC7B, NTAN1, TAS2R40, CRISP3, GOSR2, TEDC2, ERCC2, STATH, UBA3, HARBI1, ZNF140, LUM, NISCH, EIF4E3, TSPAN31, MUC3A, CD151, OR4D5, CTSZ, KCTD11, STK36, OR5K4, DDI2, HPCA, SLC9B1, MAGED2, PSMB6, SUPT5H, STN1, TMEM238L, EMC6, ARMCX3, MED12, LGALS2, CD79A, NT5DC1, CLEC2A, IL17RC, KRTAP6-1, ERCC5, MEA1, DKKL1, YWHAE, CHAD, DEPDC4, SCN2B, MST1R, IQCN, MLF1, LCN15, CACNG6, SPHK2, EFEMP2, PRAMEF13
Column: ao5c02459_si_002.xlsx-Table_S3-Unnamed_1

Genes (153): SERBP1, MYBBP1A, DUSP4, KLHL15, ACER3, JPH1, SLC39A14, AGL, KRT19, FLNA, LIN28B, TIMP3, SLC39A10, WDR43, YAP1, SGMS1, GRWD1, XPO5, SNTB1, DNAJC10, CHORDC1, UBE2D1, SLC2A3, ZNF28, CDC42, USP22, GCLM, STARD4, HCFC1, CCT6A, OSTM1, TFRC, ARL6IP5, SLC6A15, ATP13A3, FLNC, IPO7, HSPH1, UHMK1, CABLES1, RFK, EIF3J, FCHO2, ERCC4, ITGB1, NID1, SPCS3, FJX1, DDX21, SETD7, CALM1, ASPH, TGOLN2, AMOTL2, RNASEH1, DSP, KIF4A, EIF4G1, ACAT2, B4GALT6, RRP12, WWC2, NAMPT, MTDH, CCDC88A, RDH11, DEPDC1, MFAP3, AHNAK, SLC38A1, NOMO1, CRIM1, IREB2, NARS1, TMED5, NIPAL1, TMTC3, CDC50A, CPD, LMAN1, ZDHHC20, DPY19L1, SCARB1, METTL16, CBX6, EEA1, CBFB, CD44, CAV1, INSIG1, PKP2, CA2, PIGS, DDX18, HSPA4, CD2AP, SHMT1, GOT2, BMP2K, RUNX1, LYAR, ELOVL5, SCD, CAND1, HOXB9, ATP6AP2, CPNE3, FRS2, KRT8, TNFRSF10A, B3GALNT2, COL12A1, CLPTM1L, EIF5A, TRAM1, DHCR24, UBE2A, BCAT1, EMB, PPP2R1B, DDAH1, KCTD9, RAB21, SLC16A7, VARS1, ETNK1, PTDSS1, PCGF5, MYOF, RUVBL1, PRNP, GNS, LPCAT2, SQLE, HIPK2, TRIM24, KIF5B, RRP1B, SLC7A11, LARP4, ODC1, PDE12, ZMPSTE24, SERINC1, ALDH18A1, HMGCR, CHMP2B, RBBP9, MZT1, HEATR1, EPHA2, ADAM9, TENM3
Column: ao5c02459_si_002.xlsx-Table_S3-Unnamed_2

Genes (21): CDK5RAP3, EIF4A2, JARID2, ZNF266, PLEKHG1, NR2F1, SOX2, CROCC, EXO5, MBOAT1, GLCE, NREP, NRP1, SENP7, CCDC150, MN1, ZNF711, MARF1, BMF, ATP5IF1, ZNF503
Column: ao5c02459_si_002.xlsx-Table_S3-Unnamed_3

Paper: PMC12019518 (part 1 of 3)
